Paper: PMC10236181
Gene lists read by software from the paper's tables and supplementary files (Rummagene). Names were converted to human gene symbols, whatever the organism studied; row order is not kept.

Column: mmc1.xlsx-Supplementary_file_1-Unnamed_1
Caption: Multimedia component 1
Genes (23): AIF1, C1QA, C1QB, CCR1, CD163, CD86, DOCK2, FCER1G, HCK, IFI30, ITGB2, LAIR1, LAPTM5, LST1, MNDA, MS4A4A, MS4A6A, NCF2, RNASE6, SLC7A7, SLCO2B1, TFEC, TYROBP

Column: mmc1.xlsx-Supplementary_file_1-Unnamed_2
Caption: Multimedia component 1
Genes (15): IGDCC3, IGL, IGLL1, IGSF1, IGSF10, IGSF11, IGSF21, IGSF22, IGSF3, IGSF5, IGSF6, IGSF8, ISLR, ISLR2, POU2AF1

Column: mmc1.xlsx-Supplementary_file_1-Unnamed_3
Caption: Multimedia component 1
Genes (12): IFI27, IFI44, IFI44L, IFI6, IFIT1, IFIT3, ISG15, MX1, OAS1, OAS2, OAS3, RSAD2

Column: mmc1.xlsx-Supplementary_file_1-Unnamed_4
Caption: Multimedia component 1
Genes (45): ARHGAP15, CCL5, CCR2, CCR7, CD2, CD247, CD27, CD3D, CD48, CD53, CORO1A, CSF2RB, EVI2B, FGL2, GIMAP4, GIMAP5, GMFG, GZMA, GZMK, HCLS1, IL10RA, IL2RG, IL7R, INPP5D, IRF8, ITK, KLRK1, LCK, LCP2, LPXN, LTB, NCKAP1L, PIK3CD, PLAC8, PRKCB, PTPRC, RAC2, SAMSN1, SASH3, SELL, SELPLG, SH2D1A, SLA, SLAMF1, STAT4

Column: mmc1.xlsx-Supplementary_file_1-Unnamed_7
Caption: Multimedia component 1
Genes (10): CXCL10, CXCL11, CXCL9, GBP1, IDO1, IFIH1, IRF1, PSMB9, STAT1, TAP1
